Gene lists read by software from the paper's tables and supplementary files (Rummagene). Names were converted to human gene symbols, whatever the organism studied; row order is not kept.

Genes (40): BHLHE41, CAV1, CCND1, CLDN10, CLDN7, COL15A1, CYB561, DUSP5, EGR1, ERBB3, FOS, FOXA1, GLUL, GMDS, HSPA2, IGFBP2, JUND, KIT, KLF4, LAPTM4B, LGALS3, MUC1, NFIC, PDLIM3, PHLDA1, PLPP3, PPIC, RHCG, RNF39, S100A6, SDC1, SIM2, SOX2, SOX4, SOX9, SPTBN1, ST3GAL1, TMPRSS2, TNFRSF21, TSPO
Column: v1.xml-TABLE_3-Unnamed_0

Paper: PMC2738630
